Paper: PMC11614817
Gene lists read by software from the paper's tables and supplementary files (Rummagene). Names were converted to human gene symbols, whatever the organism studied; row order is not kept.

Column: fpubh-12-1484828.nxml-Table_2-Group_number
Genes (7): F2 F7 F3 F9 F5 F8 ATP5PF
